Paper: PMC7795809
Gene lists read by software from the paper's tables and supplementary files (Rummagene). Names were converted to human gene symbols, whatever the organism studied; row order is not kept.

Column: ijms-22-00388.nxml--Gene_Symbol
Caption: DESeq normalized read counts were used to calculate the CDEI index using CDEI software. **Table 2**  List of genes used for calculation of the level of gene expression in inflammationABRACP5ACVR1ADAADORA1ADORA2AADORA2BAGERAGTR2AHCYAKT1ALOX5APOA2ASH1LASS1ATMAXLB4GALT1BACE2BAP1BCRBDKRB1BMP6BMPR1BBTKC1QTNF12C3C5orf30C6CALCACALCRLCCL11CCL24CCR4CD28CD40CD96CDK19CELA1CLOCKCNR1CNR2CXCR2CYP19A1CYP26B1CYSLTR1DROSHADUOXA1DUOXA2DUSP10ECM1EDNRBEGFREIF2AK1ELANEEPHA2EPOESR1ETS1FABP4FANCAFANCD2FCER1GFOXF1FOXP3GALGATA3GPR17GPX1GPX4HAMPHFEHGFHIST1H2BAHSPD1ICAM1IDO1IGFBP4IL10IL12BIL13IL15IL17BIL17FIL17RAIL17RBIL17RCIL1AIL1R1IL1R2IL1RL1IL1RL2IL2IL20RBIL22RA2IL25IL2RAIL31RAIL33IL5IL5RAITGA2ITGB2ITGB6JAK2JAM3JUNKDM6BKRT1LBPLDLRLIPALRRK2LTALYNMAP2K3MAS1MCPH1NAMPTNFE2L2NFKB1NFKBIZNLRP6NLRX1NOTCH1NPFFNPPANPY5RNT5ENUPR1OGG1OPRM1P2RX1P2RX7PBKPGLYRP1PGLYRP2PIK3CGPLAAPLP1POLBPPARGPRCPPSMB4PTAFRPTGESPTGS2PYCARDRASGRP1RBPJRHBDD3RICTORS100A8S1PR3SCN9ASDC1SEH1LSELPSERPINC1SERPINF1SGMS1SLC7A2SMAD1SMAD3SMOSOCS3SOCS5SPHK1SPP1STAT3STAT5BSTK39SUCNR1TAC1TBC1D23TFR2TGM2TIMP1TLR2TLR3TLR4TLR6TLR7TLR8TNFTNFAIP3TNFRSF1BTRPV1TRPV4TSPAN2TUSC2UCNUGT1A1UNC13DVCAM1WFDC1ZYX
Genes (197): ABR, ACP5, ACVR1, ADA, ADORA1, ADORA2A, ADORA2B, AGER, AGTR2, AHCY, AKT1, ALOX5, APOA2, ASH1L, ASS1, ATM, AXL, B4GALT1, BACE2, BAP1, BCR, BDKRB1, BMP6, BMPR1B, BTK, C1QTNF12, C3, C6, CALCA, CALCRL, CCL11, CCL24, CCR4, CD28, CD40, CD96, CDK19, CELA1, CLOCK, CNR1, CNR2, CXCR2, CYP19A1, CYP26B1, CYSLTR1, DROSHA, DUOXA1, DUOXA2, DUSP10, ECM1, EDNRB, EGFR, EIF2AK1, ELANE, EPHA2, EPO, ESR1, ETS1, FABP4, FANCA, FANCD2, FCER1G, FOXF1, FOXP3, GAL, GATA3, GPR17, GPX1, GPX4, H2BC1, HAMP, HFE, HGF, HSPD1, ICAM1, IDO1, IGFBP4, IL10, IL12B, IL13, IL15, IL17B, IL17F, IL17RA, IL17RB, IL17RC, IL1A, IL1R1, IL1R2, IL2, IL20RB, IL22RA2, IL25, IL2RA, IL31RA, IL33, IL33R, IL36R, IL5, IL5RA, ITGA2, ITGB2, ITGB6, JAK2, JAM3, JUN, KDM6B, KRT1, LBP, LDLR, LIPA, LRRK2, LTA, LYN, MACIR, MAP2K3, MAS1, MCPH1, NAMPT, NFE2L2, NFKB1, NFKBIZ, NLRP6, NLRX1, NOTCH1, NPFF, NPPA, NPY5R, NT5E, NUPR1, OGG1, OPRM1, P2RX1, P2RX7, PBK, PGLYRP1, PGLYRP2, PIK3CG, PLAA, PLP1, POLB, PPARG, PRCP, PSMB4, PTAFR, PTGES, PTGS2, PYCARD, RASGRP1, RBPJ, RHBDD3, RICTOR, S100A8, S1PR3, SCN9A, SDC1, SEH1L, SELP, SERPINC1, SERPINF1, SGMS1, SLC7A2, SMAD1, SMAD3, SMO, SOCS3, SOCS5, SPHK1, SPP1, STAT3, STAT5B, STK39, SUCNR1, TAC1, TBC1D23, TFR2, TGM2, TIMP1, TLR2, TLR3, TLR4, TLR6, TLR7, TLR8, TNF, TNFAIP3, TNFRSF1B, TRPV1, TRPV4, TSPAN2, TUSC2, UCN, UGT1A1, UNC13D, VCAM1, WFDC1, ZYX
